Gene lists read by software from the paper's tables and supplementary files (Rummagene). Names were converted to human gene symbols, whatever the organism studied; row order is not kept.

Genes (335): AAMDC ABHD11 ACMSD ACTR2 ADAM11 ADAMTS7 ADGRF5 ADRA1D AFF4 AGER AGXT ALDH3A1 AMMECR1 ANGPT4 ANKH AP5S1 APBA2 APH1B APLP1 ARAF ARHGEF11 ARMC9 ARRB2 ARRDC1 ASB8 ATG101 ATP6V1F BABAM2 BAIAP2L1 BCAT1 BET1L BLCAP BOD1 BSND C10orf88 C19orf33 C2 C4BPA CA9 CALCOCO2 CALY CAMK1G CCBE1 CCDC62 CCHCR1 CCN6 CD5 CDH6 CEL CERT1 CHLSN CHRFAM7A CHST6 CIMAP1C CLCN1 CLDN6 CLEC1A CLK3 CLTC COL20A1 CPNE8 CPT2 CRISPLD2 CRY1 CYP11B2 CYP4A11 CYP4X1 DAZAP1 DCAF4L2 DCAKD DDX11 DEFB118 DEPDC1 DNHD1 DPCD DRC7 DRD1 DSE DTNB DUX4 DXO ECE1 ECT2 EDC4 EDNRA EFCAB3 EFEMP1 EGLN3 EMID1 ENTPD3 EPB41L4B ERVH48-1 ESRRB EVA1B FAIM2 FBXW11 FCHSD1 FEM1B FGA FLI1 FOSL2 FOXO3B FXN GALNT14 GATAD2B GFRA4 GGT1 GLIS1 GPHRB GPR34 GPR61 GTPBP3 GUCD1 GZMM HECW1 HERC6 HFE HMCN1 HMG20B HOXA10 HOXD4 HSD17B14 HSPB2 IGSF1 IKZF4 IL11RA IL20RA IMPACT IMPDH1 INTS5 ITPK1 JAK2 KCNB2 KCNK7 KCNMA1 KCNN2 KCNV1 KDELR3 KDM3B KIAA2013 KIF1A KIF26A KIFAP3 KIRREL3 KL KMT2A KRT7 LGI2 LGSN LRP5 LRRC17 LY6G5C MADCAM1 MAGEA8 MAP1S MAP2K2 MAPK10 MBL2 MCF2 MED15 MFNG MLNR MOXD1 MRPL53 MSH5 MTCL1 MTHFR MUC16 MUC2 MYB MYO5C MYT1 NAXE NBL1 NCAN NCKAP1L NDST1 NDUFS1 NELFCD NFIA NHERF1 NLGN3 NLRC5 NOP2 NOX1 NRBF2 NRDC NUMB OR1A1 OR51S1 OSBPL8 PADI2 PAGR1 PAH PAK3 PAX2 PCDHA5 PCED1A PCSK5 PCSK6 PCYOX1L PDCD7 PDCL PDIA6 PDK2 PDLIM2 PEA15 PELI2 PEX10 PGAP6 PGBD5 PILRB PIP4P1 PLA1A PLA2G1B PLAGL1 PLCB1 PLCH2 PNLDC1 POFUT3 POLE3 POLR1A POMGNT1 PPP1R15A PPP4R3B PROP1 PRPS1 PRRX1 PRUNE1 PSORS1C1 PTCD1 PTGES PXN RAB9B RAD54L RCL1 RELA RETREG2 RGL3 RGS3 RHBDF2 RIMBP3 RING1 RMDN3 RNF135 RNF39 ROGDI RPP38 RPS8 RUNX1 SALL2 SATB2 SAYSD1 SCAMP3 SCARF2 SCN10A SCN8A SDK2 SEC61A1 SEMA3E SENP3 SERGEF SETD1A SF3A2 SHMT2 SIGLEC9 SLC10A2 SLC12A9 SLC25A4 SLC28A2 SLC39A5 SLC3A2 SLC44A5 SLC6A6 SMUG1 SNTG1 SNX21 SOS1 SPOCK3 SPTBN1 SSTR2 SSTR5 STC1 STK10 STON2 STX18 SVEP1 SVIL SYTL1 TAAR2 TACC1 TBC1D28 TBX19 TCP11 TEDC2 TF THYN1 TM9SF1 TMEM161A TMEM234 TMEM25 TNF TNFSF13 TNNI1 TNS1 TP53TG5 TPR TREM2 TRIM47 TSPYL4 TTC7A TTLL4 TTPAL TTYH2 USP2 USP3 USP32 UTS2 VARS2 VCAM1 VEZT VPS28 VPS35L VPS37C WDR77 WFDC3 WRNIP1 WWC2 WWTR1 ZNF174 ZNF296 ZNF350 ZNF501 ZNF609 ZNF703
Column: pone.0085902.s006.xlsx-Upregulated-Unnamed_1
Caption: with information for respective biological process, molecular function, cellular localization is shown in Supplementary **Table S3**  List of all up and down regulated genes in the microarray data. (XLSX)  Click here for additional data file

Genes (189): ABCB1 ACADM AKAP9 ALG2 ANGPTL1 ANKRD36 AQP12A ARHGAP24 ARR3 ARSH ASIC2 ATAD3C BARHL2 BIN2 BORCS7 BPY2 BRD2 BRI3 CAPRIN2 CCDC146 CCDC174 CCDC28A CCL24 CELSR3 CETN1 CFAP100 CFAP52 CFDP1 CHMP1B CLDN10 CLEC12A CLEC2D CMC1 CMTM2 CNOT8 CNTROB COA6 COL25A1 COQ7 CSF2RA CSTPP1 CTPS2 CYBA CYP20A1 DBNL DCHS2 DDX47 DENND10 DOCK4 DOK7 DPH6 DSG4 DUSP22 EIF2B4 EIF4E3 ELAVL2 ELOVL3 EPG5 EPHX1 FAM162A FAM171A2 FBXL3 FGF7 FGL1 FOXF2 FRK FRMD6 FZD9 G2E3 GCC2 GGNBP2 GIMAP7 GOLM2 GON7 GOT1 GPR148 HDAC9 HECTD2 HGH1 HOXD12 HVCN1 IGLL1 IL1RAP JAML KCNIP4 KCTD20 KCTD7 KLF10 KLK13 LAMA3 LCN1 LDB3 LDLRAD4 LITAF LPIN3 LRRC37A3 LVRN LYSET MAFG MAP2K5 MED8 MN1 MOB1B MOGAT3 MRPL2 MTNR1B MUC12 MUC5AC MYLK NCMAP NDUFB11 NDUFV1 NFATC3 NPM2 NRGN ODF2L OR1I1 OR7G2 PATL1 PHF11 PHF20L1 PITPNB PNISR PNKD PPARA PRDX6 PRKAG2 PRRC1 PTK2 PUSL1 PYM1 RAB39B RAB4A REM2 RFC2 RHOJ RIDA RIPOR2 RP2 RPLP0 RPSA RSL1D1 SACK1E SAMD3 SCLY SDCBP SEC61A2 SELENOT SEMA4B SETMAR SF3B5 SFI1 SLC37A2 SLC38A12 SLC43A2 SLC9A9 SNRNP70 SPG11 SPMIP10 STXBP1 TAPBP TGS1 THBS1 TMEM151A TMEM259 TMEM60 TPGS2 TRIM5 TRIP10 TRIR TSHR TUFT1 UBL7 UBN2 UBQLN4 UQCRFS1 VAC14 VKORC1 XPO6 YBX1 ZBTB11 ZC3H14 ZC3H3 ZFPM2 ZFYVE16 ZNF24 ZNF428 ZNF595 ZNF638
Column: pone.0085902.s006.xlsx-Down_regulated-Unnamed_1

Genes (12): ARAF ARRB2 FGF7 MAP2K2 MAP2K5 MYLK PAK3 PLA2G1B PTK2 PXN RELA TNF
Column: pone.0085902.pdf-3-Gene_Symbol

Genes (17): ADAMTS7 ADRA1D ANGPT4 ANGPTL1 AQP12A ARHGAP24 CA9 CLDN6 CYP4A11 ECE1 EDNRA EGLN3 PTK2 SCN10A SCN8A THBS1 UBQLN4
Column: pone.0085902.pdf-4-Gene_Name

Genes (87): ABCB1 ACADM ADGRF5 ADRA1D ARAF ATP6V1F BCAT1 BET1L C2 C4BPA CAMK1G CCL24 CD5 CHST6 CLDN10 CLDN6 COQ7 CPT2 CRY1 CYP4A11 DDX47 DRD1 DSG4 EDNRA ENTPD3 EPHX1 ESRRB FGF7 FZD9 GALNT14 GOT1 GPR61 HSPB2 IL1RAP IL20RA JAK2 KRT7 LRP5 MAP2K2 MBL2 MLNR MTHFR MTNR1B MUC2 NCKAP1L NDST1 NDUFB11 NDUFS1 NDUFV1 NFATC3 NLGN3 NOX1 OR1A1 PAH PAK3 PDK2 PLA2G1B POLD4 POLE3 POLR1A PRDX6 PRKAG2 PRPS1 PRUNE1 RAD54L RASGRP2 RPLP0 RPS8 SEC61A1 SEC61A2 SEMA3E SF3A2 SF3B5 SOS1 SSTR2 SSTR5 STX18 THBS1 TNF TNNI1 TRIP10 TSHR UQCRFS1 UTS2 VCAM1 YBX1 ZFYVE16
Column: pone.0085902.s008.xls-Experiment_1-Unnamed_6
Caption: which feature within these pathways along with respective fold changes are represented as Supplementary **Table S5**  KEGG, Biocarta and Panther Pathways extracted from Pathway Miner. (XLS)  Click here for additional data file

Paper: PMC3899118
